Paper: PMC11329632 (part 3 of 5)
Source: Rummagene, which extracts columns of genes from supplementary tables. Genes are given as human symbols even where the study used another organism, and not in the table's order.

Column: 41419_2024_6969_MOESM3_ESM.pdf-70-SNRK
Genes (81): GSTT1, CWC15, BZW1, LRP5, ROBO3, CCDC150, CCND3, PPP1R12B, PRKCZ, ATP13A2, NUCB1, PAN3, CNPPD1, IFT74, EIF3G, TRAF7, TNFSF15, FOSB, ASB16, ESCO2, KCNK10, JUNB, KIAA0753, TNFSF18, YIF1B, ZBTB3, SEMA6C, MPLKIP, MYG1, SIRT6, EPM2A, ZNF557, EP300, PON2, KCTD6, SYCE1L, POMZP3, CPSF4, PSMB7, STRN, CERS5, CRTAC1, TGDS, DNTTIP2, NKD2, UBA7, TNFRSF8, KIF5A, NSMCE2, DPH7, PCCB, PCSK5, TMEM65, RARS1, ZNF486, ECD, STEAP2, HBS1L, JRK, NELFA, ABHD3, CLCN4, DENND2D, ZNF813, EPS15, GPR176, FAM8A1, RPL14, CNOT11, CHODL, PIAS3, NACC1, NFAT5, RNASEH2C, RPS6KA6, PLCG2, RPL11, TEX2, BOD1L1, IFNGR1, COL4A2

Column: 41419_2024_6969_MOESM3_ESM.pdf-71-RPF2
Genes (82): PSMD14, PLA2G4C, CEP89, CLIC4, ZMYND15, ADAMTS17, TMEM161B, HOXC8, DGKD, CHPF, SEMA4A, GTF2H2C, GRAMD2B, TGM2, ARHGEF9, DHX40, EFCAB5, APOBEC3B, HIRA, ERP29, ZNF763, SP1, DUS2, ABRAXAS1, DLG3, CHD9, LGALS3BP, CNKSR3, METTL16, ACADL, PSMG4, HELZ, LDLRAP1, CTSZ, LY6G6C, CCDC77, LIMD2, INTS6, CBS, ACOT8, ARV1, ACBD6, ZNF614, MMAA, MAPK15, SGK3, R3HDM1, TMTC2, MED28, KNTC1, DHRS4L2, MTRFR, PIBF1, TEAD2, ELOVL7, TAF4B, ALG14, POMP, ZNF592, ESAM, ZNF670, AHI1, PABIR1, EOLA2, FSCN1, USP45, PLA2G6, EMC10, NDUFA10, RNF44, PANK4, DTNBP1, PYGO2, IMPDH2, WWOX, GNGT2, ZNF862, LUZP1, HSD17B11, FSD1, CREB3L4, ZNF768

Column: 41419_2024_6969_MOESM3_ESM.pdf-72-FAM19A2
Genes (76): RMC1, STYK1, THTPA, ZSCAN18, BSG, PAQR5, COX6C, LANCL2, WDR19, NEDD1, CAMK2N1, SLC40A1, ATP6V1B2, PSMD11, MCOLN1, ENTPD1, RPS15, PLPP3, ISG20, HACL1, C3orf62, SLC22A4, MYL6, IFFO2, SRI, CFAP184, AHNAK, TSPO, VPS37D, ARPC3, NPAT, ZMAT5, FAM177A1, ARID5B, NDFIP1, SENP6, ZNF688, MDFI, DDX27, WRAP53, CPLANE2, GOLGA5, GARRE1, HDAC7, C17orf107, ZNF394, SLC24A4, PFN2, BACH1, SNAP23, TRIB2, ABHD18, ZMYND19, COPS2, SEMA7A, LYN, ZCCHC7, TRAK2, ZNF518B, VPS13B, DESI1, ACOX2, ZNF595, PLS3, TMEM116, CEP70, POMK, TCTN1, TRIM41, UQCR11, SCML2, CDC42EP1, CRISPLD2, DPP3, MCF2L2, FRG1

Column: 41419_2024_6969_MOESM3_ESM.pdf-73-LINC01132
Genes (78): HAS1, CFL1, NFYC, ZNF579, GGPS1, METTL2A, DSTYK, COQ4, NDEL1, ARL13B, STOML2, PDCD6IP, UCN, UBR7, ENGASE, GNG2, RNF24, RBM8A, FKTN, SOCS7, DRC10, ARMCX1, ZNF582, CREG1, SLC2A14, RNF135, NES, MNS1, GSTO2, DEF6, CDC73, NEFM, YIF1A, SRRT, P2RY6, RILPL2, BLOC1S5, ASCC2, TAB1, SMDT1, SUDS3, ATP5PD, EIF5B, KLF11, KCTD14, DHX37, RARRES1, KDM1B, SEPSECS, HSBP1L1, CAPN10, RAD50, CISD2, CXCL17, IL4R, CSRP1, MAST2, STT3B, SPAG9, TFEB, SWT1, SFT2D1, PERP, LIN37, UPK1A, ST3GAL2, BOLA1, CHMP4B, DHDDS, ARG2, HADH, COPB2, MITF, TGM5, ZBTB33, S100A16, BRCC3, ZBED8L

Column: 41419_2024_6969_MOESM3_ESM.pdf-74-TARSL2
Genes (78): CENATAC, OTUD7A, HDDC2, LGR4, CNOT3, BBX, BCAR3, NFATC4, ZC3H13, SF3B5, CHGB, ALDH3A2, RICTOR, NR1D2, AMOTL1, GLRX2, CHST11, GTF2F2, OXLD1, UBR4, ZC3H15, ELF2, FUZ, NIPAL1, CLTB, RAP2A, TMEM41B, RAF1, ZNF431, CPNE1, CTDNEP1, PDGFA, ITGA2, CDC14A, RTL9, SUCLG2, C8orf82, ENO3, RIMS2, KDM3A, MIER1, TMF1, STRN4, DPM2, PRIMPOL, WWTR1, PCDHGA12, TGS1, ZNF630, MTF1, DCTN1, RBM26, PEX11A, GALNT10, PMM2, SMG9, FYTTD1, USP14, LTBP4, TTN, DENND6A, RASSF8, STX4, MID1, PAIP2B, NCAPH2, ZNF343, FANCB, FBLIM1, KRT75, CNOT2, NMT1, PKNOX1, FBXO32, PGRMC2, TIMM9, PNPT1, CDYL

Column: 41419_2024_6969_MOESM3_ESM.pdf-75-CUL4B
Genes (79): ACVR2A, DST, IL1R1, NR4A2, PSMA2, USP2, CLSTN2, RPL7L1, PRMT6, TPBG, SUV39H2, DNAJB14, LRP11, PFDN5, FRAT2, TAF1A, TSNAX, IRF7, FBXO31, FAHD1, NAA10, MPHOSPH8, HMGN4, TBC1D30, CXCL2, FAM168B, RUVBL1, RAD23B, FUT8, VARS1, ERH, KRT16, COA1, ERCC3, CCDC93, BRAF, COTL1, TNS2, ABCB6, CHGA, ZSCAN2, HGFAC, CAPN12, RNF180, THAP7, ATP6V1C2, NAA50, PGAP3, VPS26B, DARS1, ATP5F1C, RPL39L, MED24, PPP1R21, ZFP64, C5, PLCD1, SCN3B, KLLN, ACSS1, RNF8, ANGPT1, TET1, STK17B, ASF1A, RMND5B, CACUL1, RPS15A, NRBF2, ZNF473, EXOC1, CYBC1, GALT, MMACHC, HBEGF, FES, SNIP1, ZNF345, C4A

Column: 41419_2024_6969_MOESM3_ESM.pdf-76-DPH1
Genes (79): F2RL1, FEZ2, NMT2, BBLN, PARD6G, HAUS3, HRH1, ZNF846, STC1, TYW3, SRY, CYP2U1, RPA3, ZNF772, ZSCAN12, ENPP2, EBF3, HADHB, ZNF326, ZNF784, RAB35, RHOBTB3, PIP5K1B, ITGAV, DNAH5, ATE1, CCPG1, NKPD1, SMUG1, NDUFB2, PNPLA3, OSBPL2, RTF1, GLI2, PLCB3, MB21D2, BPIFB4, PLA2G2F, IFT25, DCAF11, LRRC1, NUB1, NUP54, GEMIN8, EIF4G1, EXOC3, XRCC6, TPT1, CREG2, SF3A1, OVGP1, KIFC2, FAM229A, ZCCHC9, MICA, SLIT2, DNAL4, PRICKLE1, RAVER1, RELB, SMC1A, FCF1, MTHFD2L, GBP5, DERA, VDAC2, CCT6A, ATR, SRRD, ARLN, ABHD13, TFR2, LAMTOR1, ANKZF1, FNBP4, EXOSC4, STX1B, ACTN4, TATDN3

Column: 41419_2024_6969_MOESM3_ESM.pdf-77-MED7
Genes (75): DEPDC5, IKBKB, FSTL1, DNASE1L3, WDR43, ZNF3, CNIH4, ZNF777, PLEKHO1, CBR1, GPATCH11, ZNF681, FTH1, ANXA9, CPOX, CEP162, TRAPPC9, NBPF9, PSG8, TRIM25, COPS7A, ZNF319, RBMS1, ZUP1, UBE2D3, KPNA5, VSTM2L, SFN, KAT8, OSBPL10, NOXA1, EARS2, N4BP1, ESF1, NAXD, SAPCD1, SERPINI1, CYRIB, FBXO25, SLC35F6, H3-3B, RBM4B, CDK5, NT5C3A, DMXL2, FOLR3, KRABD5, LRRC49, NENF, S100A4, FBXW4, CFAP144, ZNF41, SLC37A4, TBC1D23, ZNF275, ZNF273, CDHR1, HTRA2, NPEPL1, USP12, RNFT1, NLRC3, TMEM120B, PLAGL2, MCU, SEMA3C, MAP4K2, ZNF175, PRKAR1B, CCNYL1, ATP13A4, CELSR2, KLHDC7B, BDNF

Column: 41419_2024_6969_MOESM3_ESM.pdf-78-LIPE
Genes (70): H2BC12, ING2, NTSR1, TCEAL1, ZNF695, HLTF, ZSCAN21, SMARCA2, TMEM204, SMPD4, ERCC8, PLEKHM3, ERGIC3, MPP7, RIBC1, SLC25A10, PMS2, ZNF778, MCF2L, HEY1, ZNF497, SRCAP, SLC27A3, ZDHHC23, IL21R, HABP4, RBM10, MTPN, RUFY2, MRGPRX3, PSORS1C1, B3GALT6, TMBIM6, CSE1L, PAK6, ACAP3, TRIM14, TMC6, NPTX1, NUP37, PRSS22, IKBKE, DACH2, POU2F3, SEL1L, AGFG2, GPR107, BMP7, DDAH1, ANKRD16, POM121C, JMJD8, TSNAXIP1, NAPB, VIRMA, S100A7, CCDC146, CMTR2, CPT1C, OSBPL9, PTPN9, DCAF12, NME6, NDRG3, SPATA2L, REC8, FAM86B1, PABPC1L, RNF128, FBXO34

Column: 41419_2024_6969_MOESM3_ESM.pdf-79-ZZZ3
Genes (79): RBMX2, SLC52A2, KCNJ2, SNCB, THAP5, MLEC, PMP22, THYN1, DRAP1, NR2C2, DCUN1D2, CAP1, GRK5, CHAD, PGAP6, PSMA6, EMC4, SLC30A4, TTF1, HSDL1, KRT6A, IL15RA, ARL8B, HNRNPM, SACM1L, RAB10, FBXO11, ABCA13, DNAL1, ZMPSTE24, TUBG1, MUL1, EFCAB10, SNAPC4, ITLN2, HSD3B7, ZNF675, RTF2, CDK16, MOXD1, BCORL1, TMPRSS11E, PPFIA1, ATP6V1C1, DCUN1D1, ATP2B1, GPHN, IPO9, LTBR, EXOC8, MAP7D2, RCN2, ARB2A, CEP68, DACT3, FADD, ZNHIT1, NUDCD1, NCK2, SLC25A38, NCKIPSD, TRIM6, COL13A1, ZNF559, ZFHX4, AACS, POT1, IRAK4, ELOVL2, OXR1, GPR68, PDP1, ZNG1B, RBSN, ASAH1, NUP62CL, DAZAP2, EGFL7, TACC1

Column: 41419_2024_6969_MOESM3_ESM.pdf-80-GNE
Genes (79): C4orf36, DIS3L2, DDX41, PXDN, ATP5MC3, C2orf42, SMIM22, GALR2, TADA3, CCDC82, GNA15, UPF3B, MAPKAPK2, FBXO30, VPS13D, TPM1, PRKCSH, NUDT15, CCDC167, TRAPPC3, INKA1, CXCL3, UPK1B, LIPT1, XPNPEP3, BBS5, STAT5A, CSTF2T, MLXIPL, RAB11FIP2, RILPL1, KLHL30, PEX39, CUTA, NDUFA11, ALKBH7, GCFC2, NUFIP2, PAPOLG, MRPL38, MTRES1, SLC30A5, ZNF143, NRDE2, SDCBP2, ZC3H3, ZNRD2, TESK1, METRN, SFI1, INHBA, STAT4, PLEKHA6, TMEM216, CNOT10, LIN54, ABL1, NRBP2, ACOT1, GNG7, EFHC1, ATG16L2, CEP152, PIR, WDPCP, TMEM33, CHIC2, TAF5, POLR1C, RAB20, RPS3A, EIF2A, IER5L, PPIA, PIGH, SDR39U1, TTC22, NMI, ATP11B

Column: 41419_2024_6969_MOESM3_ESM.pdf-81-PLOD1
Genes (73): EAPP, ADA2, CDK8, GNPDA2, MACROH2A1, CYYR1, SDR42E1, RNF6, CAMSAP3, SDAD1, RHPN1, ZNF16, SEMA4F, NDUFC2, ERI3, C9orf85, PHAF1, MRPL35, AZGP1, EEF1E1, KRT33A, BCL2L13, MRPL48, TRABD2A, BLTP2, NANP, DNTTIP1, PSME3, TRMT61B, SLC16A7, ZFP42, PSEN2, SLC22A17, SIRT4, MPV17L, MCAT, SEC24C, DOCK10, CCDC43, RUVBL2, IDS, CHRNA5, EDAR, FBXO43, SMARCD3, ATP10B, CHST8, SH3BP5, DYNC2I1, DENND5A, FBXL22, CD55, IRF2BP2, RPP40, FCHO1, RNF181, SMO, TTC39A, LRRN4, LAP3, BLOC1S4, SATB2, PIM1, HAT1, ASAP1, PEX11G, LEF1, TMEM160, TSPAN15, AKAP6, ARMC7, TMEM198, FOXD2

Column: 41419_2024_6969_MOESM3_ESM.pdf-82-MAPKAPK5
Genes (74): KLHDC1, ZDHHC5, SLC1A3, ISOC2, TMEM39B, TP53BP2, UCP2, SEC22C, CHIC1, ERLEC1, ELOF1, PTPN21, CRYZL1, COG2, SLMAP, UVSSA, CPM, SMIM15, NDUFA2, ZNF133, HILPDA, VAMP5, FOXA1, APBA3, NDUFAF8, SLC67A2, PRMT3, THOC1, TADA2A, LCE3D, MECR, C6orf120, MYCL, SLC12A6, EXOC4, THOC6, ZMYND12, SLC28A3, MOCS3, CARNS1, CCDC66, FAM32A, CABIN1, LRRFIP2, COL6A1, UBE2D2, H2AC11, TSPAN2, PTPN13, ZNF365, SS18L2, SCARF2, RBM43, VGLL4, MRPL2, ZNF710, POLR1F, C12orf76, PQBP1, IL17RE, CES1, NR2C1, CCT7, RBFOX2, DGCR2, CHDH, TAF11, FNIP2, HPS3, NUMA1, TTBK2, MYDGF, PIK3C3, MAPKAP1

Column: 41419_2024_6969_MOESM3_ESM.pdf-83-ACTR5
Genes (67): RAB27A, SLC20A1, LYRM7, PIN4, PIK3IP1, TSLIG2, TIMM8B, ADH6, GAS6, GNA13, MCM9, P2RX6, RING1, FKBP4, ORC5, TMEM250, DNAJC24, POLR2I, SPOP, SEMA4C, RAB28, ZNF114, NPHP1, IL12RB2, FCMR, TLCD4, HOXC11, INTS14, NDUFB8, LY6E, CENPW, WNT2B, ADAT3, RRAGB, PANK3, SH2D3A, EPC1, LAT2, H2BC13, CNOT6L, GNG12, INTS15, OTUD5, DYNC2I2, SLC27A6, GPR39, SKIL, LMBRD2, NALCN, PLD6, TLR5, NXN, CADM4, APBB2, PLS1, ALAD, SVBP, ANKRD11, B3GLCT, PNPLA7, FAXC, SNRPG, AIFM3, TMCO4, MORC3, ANAPC13, PRIM2

Column: 41419_2024_6969_MOESM3_ESM.pdf-84-POLE4
Genes (77): KIDINS220, CAMK2D, ALYREF, ZNF791, SLC37A3, CHST6, ANXA8L1, ACBD5, TMEM47, PIGS, AFF3, EIF1AD, ATXN2L, APLF, COQ10A, MRTFB, SLC5A6, SCD5, INSL4, SPINT2, ZRSR2, SLC9A3, NDOR1, ZMYM5, CHD3, TMEM217, EIF4E3, QSOX2, SUSD1, ANK3, FAM149A, POP4, ATF6B, DNAJC4, ANO2, TLCD5, DRG1, TTC23, FUS, GET1, TUBG2, COQ6, CCNT2, MTREX, ATXN1, PPID, ARSK, ABHD17C, CRAT, REXO1, MORN2, RNF213, TNS4, UBC, CNPY4, TESMIN, YTHDF2, ERI1, ZNF205, GGNBP2, SH3RF3, CAMKMT, PSMD5, ADO, SAMD10, COX10, L1TD1, CDKL5, GNAI3, IPPK, SLC27A2, DENND5B, WDR17, RUMY3, HNRNPH2, FAM204A, SRPRA

Column: 41419_2024_6969_MOESM3_ESM.pdf-85-FAN1
Genes (74): TPM2, CD74, DHX8, EIF4G3, CEP57L1, BCL2L10, ZNF609, KBTBD2, TMED9, ACTR1A, POPDC1, TTC39C, NUP88, STUB1, PAWR, POC5, C19orf12, C1orf35, GREB1, KATNA1, BMP8B, RPL22, CDC123, PKN1, COA4, ARR3, THUMPD1, CINP, SETBP1, OFD1, CCSER2, ZNF300, GEMIN6, RAPGEF4, GOT1, ZNF235, PLD1, LHFPL6, TBC1D22B, UNC119B, AKT1S1, SCFD1, STK26, IFI27L2, APCDD1, LEMD3, KCNG2, NLGN3, ZNF696, TREX2, SMPD2, KLK8, N4BP2L2, OSBPL1A, PHF11, KEL, CYB561D2, CSNK1E, PTRH2, HSCB, PRDM4, LARP7, TBC1D1, SLC30A7, ROPN1L, SUGP1, ZNF524, CRBN, RMDN3, SRMS, DDX17, CTU1, DIPK1B, NOS3

Column: 41419_2024_6969_MOESM3_ESM.pdf-86-SLC25A25
Genes (71): TMEM80, ZFP41, OSMR, TRAPPC12, ARFIP1, STARD3, KDM8, CIRSR, UBP1, DBR1, DNAJC30, NOP9, ALKBH5, HDDC3, ETNK2, TIPRL, COMMD1, SMPDL3A, CCDC110, USF2, DDX56, SLC25A53, GINM1, COXFA4, HP1BP3, PDCD4, ELOB, NEDD8, HEPHL1, ZBED11, RPP14, GPR137, IFRD1, LEP, SYNPO, B4GALT6, TMEM131L, ATP2C1, MAEA, ACYP2, MED30, ZNF385B, SLC25A23, SLC39A3, RHOT1, ACSF3, TUT7, ATG9A, NSL1, LCT, DHPS, ZNF470, RNF41, R3HDM2, KIFBP, ACIN1, ZNF550, TBL1Y, ARAF, MINDY2, CIAO2B, GBP4, PKD2, DCP1A, BORCS5, CRTAP, ZNF629, ARFGAP2, FERMT2, KRT3, PYGL

Column: 41419_2024_6969_MOESM3_ESM.pdf-87-CYTH4
Genes (75): TAOK3, RFX2, HGH1, MRPS15, COA5, GLT8D2, GPR173, RANBP6, ASH1L, RARG, TICAM1, DMAC2L, IFITM2, TRIR, LRP12, PPP2R1A, DNMBP, COBLL1, H3C10, POM121, MARCKSL1, PRICKLE4, EFNB2, MPIG6B, DNAJA4, PSMD6, GLRX5, AGPAT2, FAM216A, PLA2G15, CLIP1, STIM1, CTSW, LURAP1L, BCAP31, TMEM218, AJM1, ANAPC7, SMARCC2, MESP1, GON4L, NAGLU, ENAH, HNRNPA1L2, ARL14EP, PPP2R2B, ZDHHC6, H2BC9, RUSC1, FBXL17, FARSA, ZNF253, PHF21A, SURF6, SLC27A1, FOXK1, UBQLN4, SLC38A12, FMO4, POU5F1, PABPN1, TASOR2, FBXO7, SIAH3, GAS1, SMIM26, HHIPL1, PPIL2, RAB2B, DNAJB6, ZNF623, RNMT, FAM120AOS, MYLIP, C6orf141

Column: 41419_2024_6969_MOESM3_ESM.pdf-88-AIFM1
Genes (70): NUDT8, CLN8, TK2, ATP9B, MAT2A, TDRD9, ATG101, YKT6, ZBTB17, NDUFS7, STX17, DDX49, ATXN7L2, INPP5A, SEC24B, CAPZB, ZNF580, COG8, XAB2, GCNT2, SLC11A1, TPRKB, MGST1, LTAP1, ADAM19, SMAD7, CSMD2, KATNBL1, TPH1, VAT1, ASCC1, VGF, ACKR4, DPY19L3, TXNDC5, POLR1H, PHF6, TCHH, CUL3, ZSCAN30, METTL14, SMU1, GSDMA, MERTK, EEF1A2, DEF8, SLC4A11, TAPBP, NFKBIB, RAB33B, PYROXD2, MGMT, KLK5, RUFY3, HARS2, C19orf25, KXD1, GTPBP1, TMEM102, ARL9, RPS7, PPIP5K2, CCDC157, COX7A2L, FADS6, CBL, NIPA2, EIF3M, MAP1A, ROR1

Column: 41419_2024_6969_MOESM3_ESM.pdf-89-MAGEF1
Genes (73): MYL12B, SH3BGRL2, ZNF341, MXRA8, TTC7B, JARID2, MEP1A, DHRS13, KLHL8, HOXD8, TEF, PRKAG2, WNT5B, FBXL8, UBR2, SPATA6, MAPK8IP2, FAM120C, CYBA, PHTF1, ETV2, ZNF513, ADAMTSL1, COIL, ARL10, GOLGA4, SLC37A1, POLDIP2, PIGL, KDM5D, GEMIN7, SLC68A1, MFN2, FHIP2A, ZNF285, SLC41A2, GNB2, MAFA, SERPINF1, ZNF219, TECR, HDAC9, DNAAF3, MED11, CCDC28B, PIP5K1C, HAPLN3, EGLN1, PIK3CB, ALPP, MRPL13, CCBE1, PHKA1, SNX18, EIF1, NOAZFP, IKZF5, NAP1L1, MEA1, TGOLN2, PINX1, CHUK, ZNF518A, PGRMC1, TOMM70, RAB8A, NUDT19, TAF7, LAGE3, SYNJ2BP, TP53INP2, C6orf136, RNASEL

Column: 41419_2024_6969_MOESM3_ESM.pdf-90-COL8A1
Genes (69): BMPR2, PFDN4, POLN, FMOD, VSIG1, PDAP1, PMEL, VTCN1, MED20, ITGA6, C1QBP, TCF7L2, HSD11B1, TNFRSF1A, SLC33A1, DNAJC15, EFCAB11, RETREG2, TSPAN6, CHD6, PRR5, PPM1G, ARHGAP42, ATG5, NOP10, PIM2, ASPDH, CFAP418, ZNF74, CREB5, BMPER, HSD17B14, KAT2A, C1orf226, TRAPPC11, TUBB1, LANCL3, KIF13B, ZNF789, ZBTB21, TBX2, RSAD2, ADCK2, TRIM17, ASAH2B, SP3, PNP, RRP15, CXCR1, ZNF266, HERC3, GJA3, IDH3A, ZSCAN22, ATP1A1, PGLS, PNPLA4, NINL, ZMYM6, RWDD1, SEC61G, ZNF667, TMEM86A, LNX1, MZT1, DYNC2LI1, TMEM170A, GABRB3, USP33

Column: 41419_2024_6969_MOESM3_ESM.pdf-91-ZNF689
Genes (67): DNAJC19, SERINC5, ANAPC5, PARG, NEMP1, TSPAN9, ANKRD6, PRKRIP1, XAF1, VDAC3, ADRB1, DSC3, BRAT1, COPS9, YES1, NRDC, WAPL, DSC1, IK, PHF23, KTN1, CCDC171, SOSTDC1, GOSR1, TMEM132B, RMP64, ZCRB1, POU2F1, PRKACB, ESYT2, PODXL, MAGOH, VGLL1, SCIN, ATP2B4, XRN2, TRAPPC2L, ZNF554, FRY, MYOM3, SLC38A6, NXPE3, SOAT1, RARS2, DDX55, HOXC12, SLC19A2, SIRAL1, PALLD, MPC2, NDUFA8, GMEB1, SZT2, HYAL2, SYNGAP1, SH3GLB1, SSR4, UBXN6, RAB3GAP1, ATN1, CIMAP1C, GAS2L2, LIN9, NET1, TNRC6B, BRAP, YWHAB

Column: 41419_2024_6969_MOESM3_ESM.pdf-92-IDI1
Genes (72): BTG4, CD6, LCOR, JAK3, IL17RD, TMTC1, UBE2E1, GRSF1, ANKRD24, SPAST, POP5, TCAP, WTAP, FAM149B1, EEF1AKMT3, INPP5F, ITPR2, KCNJ14, ALDH9A1, ADARB1, C2orf69, CENPQ, EVI2B, SUOX, MAN1A1, PKD1L1, NUDT16, KCNK15, TMEM139, GPR37L1, PADI2, CHSY1, RAB30, RASAL1, RAB37, LASP1NB, MMUT, PIGP, CTC1, PROSER1, C2orf15, CD99L2, COL5A3, LYST, RIMOC1, GGH, SPTY2D1, ENOX1, SNTA1, EAF2, ZFAT, ZNF24, SNX30, CEBPB, NUTF2, SMAD4, ZNF440, SYDE2, CBFB, EVA1A, MARS2, UBE2K, GPR161, HSPE1, ZG16B, DCAF8, WASHC1, API5, ADSS1, CLOCK, PCDHGC5, ZNF780B

Column: 41419_2024_6969_MOESM3_ESM.pdf-93-PP14571
Genes (78): PTK6, NFKB2, THBS2, HCN2, NUPR1, KRT15, CHAC1, CA12, KRT78, UBA1, UNG, ALOX15B, MCM6, LRIG2, NDRG1, PLA2G4E, ASAP1, GINS2, EMILIN2, SPRR1A, SPRR2A, SYT8, SPRR3, ARRDC3, GJB2, PSMA4, TARDBP, SYT17, E2F8, ALDH3B2, SLC2A1, PHLDB2, EXOC3L2, GLTP, TEAD1, SH3BGR, SAT1, GMCL1, CALML5, EDN2, MIDEAS, DTL, MCM2, ZDHHC24, UBE2L3, APCDD1L, AQP3, TIMP3, FAM111B, MUC1, ATP12A, MCM5, LY6D, FADS1, PCNA, GLT8D1, SEC13, OAS2, RDH5, SLC25A34, TSC22D3, CTSD, IGFL1, E2F2, KRTDAP, SBSN, EPPK1, DDIT4, WDR76, FBXO5, RHOT2, GJB6, ZFP36L2, ZRANB3, RRM2, H1-0, THBD, SYNM

Column: 41419_2024_6969_MOESM3_ESM.pdf-93-Unnamed_1
Genes (59): SCAMP3, TRAK2, SERPINB2, RWDD1, TMEM115, NLRX1, STIM1, RHOC, ALDH18A1, B4GALT3, LBR, LRP10, CAV2, ARPC5, ACO2, CDH1, PLS3, TOM1L2, AP1M1, CERS2, CEP170B, IL1RN, PLOD3, SLC35A2, ETHE1, SIRT2, BCL7B, ALDOC, CDIP1, DCP2, IGFL3, WDTC1, CDC25B, GJB3, CUL9, KRT6B, MED28, AP2M1, PI4KB, LHPP, DAB2IP, TP53, PARP10, IL1B, SSR2, AHCYL2, CHPF, FTL, C11orf24, MDM2, LIMK2, POLR2A, NHSL3, TIMM17B, LSS, GXYLT1, DYNC2I2, LRP11, TNFRSF21

Column: 41419_2024_6969_MOESM3_ESM.pdf-94-AHNAK2
Genes (89): EGLN3, TNFAIP3, SDC3, DPYSL2, TXNIP, DCBLD2, SERPINE1, FADS2, FMNL2, TFCP2L1, CCN1, MYO1E, AURKA, ARSJ, KLF5, LRP1, APOL6, CLIC3, SP1, IGFBP6, LTB4R, PRXL2A, ADAM8, PTPRU, CCNE2, CASP14, TXNRD1, GOLGA3, PHACTR3, ANKRD11, CAPN14, STC2, CNFN, INPP5D, MCM7, HOPX, TACC3, SLC7A8, TYMP, ASS1, RGS3, ARL4C, MCM3, CDC20, OSMR, SPINK5, MFSD2A, HSPA8, FUBP1, MYO10, MCAM, H2AX, SERPINB13, CRABP2, MN1, SRSF5, SACK1C, CLSPN, MCM4, TGFBI, TRIB3, FGFBP1, NYNRIN, G0S2, STX3, MT2A, VSNL1, PALMD, TGM1, ADM, WNT10A, PLA2G4F, AFDN, EMP2, TNNI2, SPG7, ARTN, HMGB2, FLRT2, KRT24, TCERG1, THSD4, DUT, ADGRF1, CCL20, SNX9, COL5A3, GOLGA8B, DSG4

Column: 41419_2024_6969_MOESM3_ESM.pdf-94-AP1B1
Genes (85): IVL, ARHGAP19, DUSP23, SH3GL1, GLYR1, ZBTB4, KIAA0040, EPGN, SEMA4A, NGRN, CMTM4, CCNYL1, TMEM184B, CNP, NUP58, TNS4, CDR2L, SLC9A1, ANLN, ST14, LASP1, TBC1D13, IFI44L, PITPNM3, IL6R, HMMR, TAGLN2, EPS8L2, MXD4, SDC4, FOXP4, POLDIP2, EXTL3, ARL6IP1, IPO13, MFAP5, C6orf132, DICER1, TMEM245, ADAMTSL4, TMEM109, POLG, TRIM22, TRIM44, TAPBP, UXS1, RARG, CSNK1G2, WIZ, MARVELD1, PGAM1, ISG15, TNRC6A, ADAMTS1, PPARA, ANKRD46, PHGDH, CYP2S1, GRK2, HSPA5, PLCH2, GADD45A, VGLL4, SLC38A12, ATG4D, SPINK6, ITPKC, YOD1, HMGB2, TNIP1, DAG1, C1orf74, SH3PXD2B, PDLIM5, CDC25A, CAPNS1, PTGS2, CLDN1, INSIG1, PGM2L1, DEPDC1, WASF2, SLC12A6, MAST4, AREG

Column: 41419_2024_6969_MOESM3_ESM.pdf-95-MAL
Genes (88): FNDC3B, MET, LIMA1, CAPN2, TMEM97, DOCK4, MYO1B, SULT2B1, JUNB, PPP6R3, SDC4, MIDN, AK6, PRXL2B, PLBD1, TFPI2, TOPBP1, CCNB1, HIP1, CLASRP, SH3BP4, OLFML2A, CXCL14, CAB39, EPAS1, TP73, SAMD1, HMMR, PRODH, ANKRD35, CKS2, DHFR, SAMD4A, GABRP, OGA, ZNF503, RFC2, TRIM47, UNC13D, MAP2K1, ALOX12B, E2F1, SLC7A2, SVIL, NHS, CD44, S1PR5, PXN, WNT5A, PALLD, IFRD1, EPHB3, PPP1R3C, TRIO, LAMB3, PRC1, UNC5B, BCL7A, NET1, KRT10, KREMEN2, ARHGAP29, MKNK2, PSAT1, SMURF2, ZBTB40, DSC2, SPRR1B, SLC23A2, CBX5, MAP3K6, DDX21, IL1RN, ADM2, PPP1R9B, CDCP1, IFI6, CA2, ANGPTL4, NEDD4L, ACAP3, BUB1, ARL4D, MYH9, ADARB1, MIB2, MAB21L4, SLC29A1

Column: 41419_2024_6969_MOESM3_ESM.pdf-95-FBLIM1
Genes (87): SPARC, MCAM, LIMK1, HSP90B1, UBE2Z, IRF6, HSPB8, FAM120B, CDK9, KIF23, CCND2, CDT1, BCL2L1, DDB2, TMEM40, FKBP1A, ZNF367, POLH, BUB1, MORF4L1, CYB5R1, HERPUD1, KITLG, LY6D, CMTR1, NLRP1, QSOX1, SHCBP1, ITGA3, SNRPB, HAS3, PRX, TXNRD1, B4GAT1, DENND6A, DCBLD2, MINK1, CFL2, SMIM13, STX12, MYCL, KRT18, ATPAF1, HSPD1, MAPK6, PLK2, HSP90AB1, LUZP1, SUGCT, ZFHX3, RRAD, GPRC5A, SHLD2, ADGRG1, NDUFA3, IFNK, PCDHGC3, GNAI2, MED24, ATG9A, ASS1, MICALL1, RAB1B, IK, CHD7, MUC19, SIDT2, DCAF7, JAG1, C1orf116, CRYBG2, BAK1, ZER1, SLC35A4, RACGAP1, SLC35F6, WEE1, C6orf120, SOX9, MX2, MMGT1, PARL, MAP4K2, ATP6AP1, CPA4, NEDD4, MYO3B

Column: 41419_2024_6969_MOESM3_ESM.pdf-96-CDC45
Genes (88): DOCK5, BCR, TFRC, RAPGEF1, ACOT11, DLX3, PTGS1, CAVIN3, EXT1, POLR3E, CDC6, EIF1AD, PIP5K1A, FOS, TCF19, PNPO, KRT6C, PTPRK, MYADM, RHCG, RBM12, CRYAB, DSG1, GLUL, UBE3C, BIRC3, BHLHE40, RBL1, SLC20A2, TNFAIP1, RELB, PPARGC1B, PKD1, PRSS27, LMTK2, NSUN2, RAPGEFL1, ACSS2, DMKN, SPRR2D, NCF2, LARP4, RAET1E, WWC2, CSNK1E, KREMEN1, AGFG1, HP1BP3, ZNF436, SLC2A4RG, ETS1, COXFA4L2, UBE2G2, PPFIA1, PHYHIP, FBXO27, KRT80, CLCA2, SF1, LSP1, FERMT1, PTPN22, WAC, ESF1, SPRR2E, TAF9, SREBF1, STIP1, CEP104, GBP6, GAL, SCD5, DIAPH3, F3, SBF2, CITED4, IER2, PTTG1, HAS2, CYSRT1, MAT2A, HBEGF, MMP28, AP3D1, NCCRP1, CHST3, COL4A5, PROSER1

Column: 41419_2024_6969_MOESM3_ESM.pdf-96-RTKN
Genes (88): MECP2, TNPO1, CCDC120, CKS2, KIAA1217, RGS2, SIPA1L3, LMNB1, ACP2, MACC1, EPB41L2, PPP2R1B, DUOX1, GOLM1, SPATA18, PHLDA1, SPOCK1, CCNG1, SLC7A5, SH3PXD2A, IQCE, AP3S2, SPRYD4, CCNB2, FLRT3, NEMP1, HSP90AA1, DLGAP5, KRT81, HERC6, SLC25A22, NAB1, NOTCH1, SLC29A1, ATP11A, TYMP, TIMP2, EEF2K, PTP4A2, TOP2A, KAT6A, CLEC16A, STAT2, KRT77, BUB1B, PPM1F, PPIF, HMGB1, NR1D1, RETSAT, SAMD4B, PCBD1, ANP32E, SLC16A3, KIRREL1, POLQ, NRG1, STMN1, PTPRS, KPNA2, CCDC117, EVI5L, SERTAD2, GM2A, FILIP1L, DUSP2, RND3, AURKA, COL4A1, RCC2, TMED5, SPON2, GRHL3, NOA1, UBE2C, RNF38, HECTD3, EPHA4, AXL, ATP6V0D1, ATP2B4, SLC2A1, ADGRL2, EPCAM, APOBEC3C, NDST1, SPDL1, SPAG5

Column: 41419_2024_6969_MOESM3_ESM.pdf-97-MX1
Genes (88): LARP4B, ZFC3H1, ARPIN, CPSF6, METRNL, NOTCH1, PNISR, OAS1, IFFO2, ADIPOR1, FOSL1, MALL, KIF20B, GAL3ST4, SULF2, TMPRSS4, KRT31, IFITM3, ZNF672, ITCH, RMI2, RBBP6, MAPRE1, NRM, TMT1A, AIF1L, PTK2, OSBPL10, XPR1, KRT1, HPDL, LAMA3, QKI, PPP4R2, BIRC5, HSPH1, LRRCC1, UHRF1, PBX1, TROAP, FAM111A, TYMS, NPLOC4, LGALS7, RXRA, SETD1B, GDPD2, LMNB1, PAQR4, IL18, FAM53C, NECTIN4, FXYD3, CSNK2A2, VSIR, MMRN2, GPX2, RBM33, ATAD3B, DEPDC1, CDIP1, CXCL1, PIK3C2B, PKP4, EGR1, ZNF207, P3H4, TP53AIP1, TICRR, SLC39A14, SERPINB3, USP10, FZR1, CCDC57, PATJ, MEOX1, EPHA2, IVNS1ABP, IRF2BPL, INTS7, EPS8L1, BCAR3, UAP1L1, MFHAS1, GTPBP4, AHCTF1, RRM1, CSPG4

Column: 41419_2024_6969_MOESM3_ESM.pdf-97-ZBTB45
Genes (88): PTPRZ1, KRT8, TPX2, DNAJC5, CIC, SAT1, GRN, RERE, MCFD2, DUSP3, PHAF1, TUBA1C, KIF22, SART1, LPCAT4, SLC44A2, WNT10A, KDM2B, SERPINB7, NACC2, ECT2, MRPS11, SMIM10L2A, FERMT2, F11R, TGM1, VAV3, NIPAL4, CHFR, BCL9L, THUMPD1, TPM2, RABL6, EIF4EBP2, MAP3K3, ENTPD7, ASB13, FBXL12, SMS, RPS27L, ZMAT3, GHDC, CARNMT1, NELFCD, DNMT3B, IGFL2, LENG8, TTYH3, MICAL3, STRADB, PLAGL2, BTBD19, GATAD2A, CDC6, PHLPP2, IFFO2, NYNRIN, ATP11C, COPS7A, NDC80, ALS2CL, ARHGEF16, LAMC1, TAB3, DYRK1B, ARHGEF3, MEN1, MOSPD3, MTF2, KLK10, MYH9, DIXDC1, MAML1, SEC24C, PSRC1, CMKLR2, KIF11, F3, CES2, IKZF2, CDKN1B, ABAT, TACC3, KDM6B, DOCK5, NCEH1, GMFB, CBX5

Column: 41419_2024_6969_MOESM3_ESM.pdf-98-ZC3H12C
Genes (85): CEP128, GTPBP3, TRIM22, TINAGL1, SPINK6, C1orf74, RAET1L, LRRC45, SCD, DENND5A, VANGL2, CDH3, AMMECR1L, CXCL8, SRRM2, PRRC2C, PIGR, MED15, PICALM, CES2, STK10, POU3F1, AKIRIN1, ACTG1, RIN1, UAP1, UBQLN1, TRIR, KCNN4, TASOR2, INSIG1, RTL6, P2RY2, ZNF395, CDC42EP4, CHMP1B, USP37, SNAI2, BDH1, NEFL, CRIM1, CDYL, IDH2, CDH16, XYLB, SLC1A4, TMEM184B, LYPD5, BMS1, CNN3, MAP3K1, SPDL1, KSR1, ARHGEF11, SUGP2, CCN2, MBNL3, MROH6, CTNNB1, TRIM7, DLX1, RBM6, DIXDC1, MMP9, CYP2W1, CBX4, ANLN, PRIM1, EIF3B, KDELR3, KLK10, ACLY, AHDC1, TNFRSF10B, CDKN2C, ZC3H12A, ATP1B1, KLK13, KIF4A, PHGDH, SLC25A1, CERS6, TMEM86A, FOXN1, PSME4

Column: 41419_2024_6969_MOESM3_ESM.pdf-98-MAST2
Genes (85): DNAI3, DDA1, DQX1, FHIP2B, H2AZ1, TOP1, NCLN, MAP2K3, DENND2D, PLK1, CYRIB, KCTD20, SULT2B1, KIFC2, NUFIP2, APPL2, SPR, GPCPD1, TMEM131, ERBB3, PRRC2A, CASP2, SLC43A2, TUBA1B, CANX, ZNF165, UBE2K, ZNF267, PRC1, PAQR7, MAP2, PTPN21, HDAC5, SNRPB2, FZD10, BCAM, HNRNPA3, HIPK3, PSIP1, SHANK3, MMP15, MGRN1, MPV17L2, FAT2, TOMM34, DUSP14, RCOR1, KLHDC3, TES, PRR14, BPNT1, LHFPL6, LAD1, ATG13, FAT1, PRXL2B, TFAM, HMGN2, NEK2, AP2B1, KRT6C, MICOS13, PCNX3, JPT1, DPM2, CENPE, PPP1R18, NCKAP5L, NADSYN1, DOCK11, PPAT, CDH3, OS9, L1CAM, UPK1B, PBK, NKIRAS2, C2CD2, ARL2, NUSAP1, FKBP5, INPPL1, CCNA2, PTTG1, EPHB2

Column: 41419_2024_6969_MOESM3_ESM.pdf-99-SFPQ
Genes (86): NUP98, ZNF750, POLH, LRBA, BBOX1, CAMSAP2, SERPINB2, S100A9, MYEOV, GPBP1, TMEM63C, ARHGAP35, SLC16A13, DIAPH1, PCNT, ANO6, ADGRA3, DHX30, NCOA6, HSPB8, IL36RN, PMAIP1, CCDC200, KRT5, FOXRED2, APBB2, YTHDC1, RARG, ALDH1L2, TRIM65, TOP2A, PHF20, ZRANB2, PRDM10, STXBP1, SEMA3C, MSH6, FEZ1, LPAR5, HES4, PLK1, DGKD, AMER1, CHCHD10, ASAP2, EGR3, CCDC6, CALML3, MED13L, SLC9A1, BCL11B, IDS, DDX5, ABCC3, GDI1, USP53, SLC4A7, RNF139, CRNN, PITPNM3, LUC7L3, NPC1, ZFAND3, PLA2G3, LARGE2, DHCR7, PLCD1, NFKB2, ZBTB7B, CAV2, NLRX1, SLC39A13, SLC39A2, DDX10, DNAJB5, E2F3, BMP6, ASIC1, PRDM1, AKR1B10, RBBP4, MARK4, AREG, NOL3, FKBP14, EZH2

Column: 41419_2024_6969_MOESM3_ESM.pdf-99-LRFN3
Genes (87): RAD51AP1, RRM2B, GPAT4, SMC4, NXN, SQSTM1, GNS, MYC, SSH2, ZYG11B, EIF3J, PORCN, PIKFYVE, CAMTA2, HNRNPA2B1, RTN4RL1, LCOR, KIFC1, DHDDS, PRPF38A, FBRSL1, RALGDS, CDCA2, ORAI3, ARSI, WIPI2, UHMK1, RHOD, PSMF1, PLAT, PRPF4, ARRDC3, PLPP2, WBP1, GLUL, RBSN, COX6A1, SERPINB5, SRM, MYL9, KIF4A, STARD7, CPEB3, CFLAR, LYPD3, CEMIP2, FNDC3A, ATMIN, SFPQ, FAM193B, PEPD, MOB3B, CNN2, ZNF561, NRBP2, CDKN1A, COQ10B, TINAGL1, MESD, HMGB3, AQP9, RUBCN, LMO7, LRATD1, NHLH2, SLC3A2, NUDC, KIF20B, DGCR6L, MBOAT1, CDK1, HJURP, ANKRD13C, CTDSPL, IGF2BP3, DCAF11, ARPIN, CARM1, ABHD15, IRF7, LURAP1L, MARCKS, ODC1, CBX1, PTGES3, PDIA4, FZD3

Column: 41419_2024_6969_MOESM3_ESM.pdf-100-IER5L
Genes (89): ZNF618, WDR43, LRAT, TRIP12, ANKRD65, ANKRD13C, PTPN1, PDGFA, MCM3AP, RAB12, FGFR3, AXIN1, HNRNPH1, VAV3, ZBED2, GRHL3, CNTROB, DHX38, IL22RA1, TOP1, TP53, PLEKHM2, RAC3, SPATS2, RBBP8NL, TRANK1, HIVEP2, PDGFB, STK3, CLASP2, GPRC5C, PPP1R13B, OSBPL2, VSIG10L, RNF6, SOX9, ADGRL1, HSPB1, TPRG1, ANTXR2, CXCL3, IRF2BP1, NUMB, PPM1B, TGFBR2, SERPINE2, FANCG, TOMM70, ACTN1, ZNF518B, PRR3, ATP13A3, NR1D1, INSYN1, FGD6, MAST2, PINLYP, AFAP1, KDM3B, RNF111, ZBED3, SLC61A1, TPM1, PTMA, SGO2, GGT6, ZNF408, TACSTD2, PLTP, E2F7, ELL2, EIF4G2, SRSF11, SYMPK, KPNA4, ORC2, FAM168B, MAPK7, CDV3, RIPK1, SH3TC1, TSPAN14, DKC1, ISG15, IGSF8, PITX1, MGST2, FNDC10, KHK

Column: 41419_2024_6969_MOESM3_ESM.pdf-100-PCBP4
Genes (84): STX6, B4GALT2, PRDX3, SORBS3, CCDC91, EPPK1, TTK, UBE2S, MYO9B, SLC1A5, NSD2, CYP26B1, PLK3, SLC27A4, TM7SF3, TFRC, UBN1, PRPS1, NICN1, TK2, XG, MBP, PPT1, NETO2, CDS2, ERO1A, TBCD, FOLR3, ARHGEF5, PHB1, HAUS8, GCNT4, PLEC, FGFR3, CBFB, SEMA4C, KIF26B, S100A2, ACSL4, HMGA2, HYOU1, CISH, KLF7, GAS2L3, HNRNPU, EDN1, MARK2, NRP2, IL36RN, NDC1, RFC3, DDX3X, ARL5B, DHCR24, LPCAT1, TJP2, URM1, CCNB1IP1, SLC6A8, GPR153, SLC7A1, WWC2, ACKR3, DGUOK, NCAPG, ULK1, NR1D2, CYB5R3, P3H3, MARCKSL1, STARD5, ATP8B2, CYTH3, ELF4, CYP2W1, BCL2L12, FAM222B, ANP32B, CACNB3, NIT1, EPHA3, C2CD3, TIGAR, CELSR2

Column: 41419_2024_6969_MOESM3_ESM.pdf-101-WDR26
Genes (86): S100A8, ZMAT3, CHMP2B, CEACAM1, DDIAS, STX1A, SACS, CCDC93, VLDLR, TDG, TMEM184A, SMURF1, SNAP23, CDK4, NCOA5, LATS1, YWHAG, PPP1R10, MACROH2A2, NT5E, NDEL1, KRT16, GBF1, PLIN2, SIPA1L1, FUBP3, CTTN, POLR2A, GOLGA8A, ERCC1, FAM110A, UNK, ACAT2, HIP1R, ARFGEF2, CTDP1, PGAP4, SUN1, CHD7, THEM6, FASN, PAK6, DDX60, ARHGEF16, MDC1, POLA1, CEP170B, DMTF1, IL1A, SLC20A1, CIT, TM4SF1, PRRG1, LYRM1, B3GNT9, LTBP2, SPAG5, CTDSP1, ACP5, TUBB6, GLS, CLMP, GNAO1, MAP1LC3B, ANXA2, MAP4K4, CD59, TNKS2, ARHGEF10, MAML1, IMPA2, PFKP, ALOXE3, FXR1, PDPN, CHMP7, IFIT1, NUP50, PTPRG, RTN4R, DYNC2I2, PRR11, LYAR, PPHLN1, SECTM1, COX5B

Column: 41419_2024_6969_MOESM3_ESM.pdf-101-QKI
Genes (88): NBEAL2, ANO10, LGR6, MCM4, ARPC4, STC2, PBXIP1, GPC1, DST, STYX, FBRS, GINS1, MUC16, CAPN1, EMP1, PRPF19, OSTM1, SEMA7A, CDCA5, CAPRIN1, A2ML1, MYD88, SH2D4A, RBM47, DUSP7, DCK, AK4, SLC39A14, SESN2, CENPF, ATP13A2, DSG2, EML2, TUBB, SUZ12, STEAP3, ATOSB, PRRC2B, KIF3C, MAMDC4, MORN4, ZCCHC3, IPO5, DBF4, ATG2A, ANKRD17, MAD2L1, SAMD5, U2SURP, TCP1, MYBL2, CENPB, TTC28, AGFG2, STK40, ERG28, CACYBP, TMEM79, C3, C22orf23, S100PBP, SLC22A15, DUSP4, NCAPD2, SLC68A1, IGFL1, TOB2, MASTL, USP46, HNRNPR, PGAP2, MBD6, RGS12, CALCOCO1, MAP3K2, G2E3, CKAP4, CSTA, ARMCX3, ERAL1, TRAM2, LGALSL, HNRNPM, RALGAPA1, IRF1, TRAK1, ZNF518B, CIT

Column: 41419_2024_6969_MOESM3_ESM.pdf-102-KANSL1
Genes (86): NF1, TNRC6A, PPP1R12C, CEBPD, SYNJ2, RB1CC1, MMP10, HDAC7, UTP20, CENATAC, USP16, TRIB1, PCDH1, SUPT5H, UBE2O, HELLS, RABGAP1, NUP58, CBL, STRN3, OBSL1, KATNIP, MYLK, ELOA, INPP4B, TIPE3, MAN2A1, CPAP, MAPK8IP3, ZDHHC7, CLIP2, CAMSAP1, KMT2E, PFKFB4, WEE1, NDFIP2, EFNA3, RPS6KA5, SIK3, SLIT2, PYCR1, GNB1, FRMD5, KLK14, ZMYND11, EFNB2, TEF, FEN1, SH3BP2, NICOL1, PTPRB, ORAI1, ID1, ETF1, SLC27A3, CALB1, CEP20, PTP4A1, TRAPPC10, H1-10, RUSC1, ELOVL6, BEX3, SFSWAP, SP6, GCSH, PCLO, SLC6A6, GRHL1, MAPK13, ROBO4, SLMAP, WWC1, NUAK2, TP53I11, TMCC3, CRK, TMEM69, HAPLN3, WAPL, PAWR, ACOT9, CSTB, ZNF721, DCUN1D3, IER5

Column: 41419_2024_6969_MOESM3_ESM.pdf-102-PDE7A
Genes (87): PTMA, CELF2, PHTF2, NOC2L, EPN1, PIP5K1C, ANP32A, THY1, HSPA13, SET, CGN, USP11, FZD5, GAB1, TNFRSF10C, NUF2, LRP8, SLC9A6, KIAA0513, UBE2F, LFNG, NFIA, THBS2, CDCA8, CA2, RPTOR, TAF15, BIRC5, PEA15, PPT2, ABCB9, CMSS1, KANSL3, COL5A1, CALM2, KRT34, MTHFD2, ACTN4, SENP2, DVL3, PPP1CC, LDLRAD3, SOX4, SHISA5, MPZL3, ATP9A, UBQLN4, CCT5, TDG, TENT5A, E2F4, SSH1, ZNF777, VPS37C, XPO4, EHD1, NCOA6, RNF44, BCL2L11, DUOXA1, SSX2IP, GRSF1, GCC2, COX7A2, NDRG1, SCML2, VIM, ATN1, RFLNB, MSMO1, PRAG1, APOL3, SPOPL, KHNYN, HSPA8, CLOCK, RETREG3, ELAVL2, DDX3Y, SRSF7, HSPH1, KLF11, CAVIN1, DAPK1, SNX4, RDH16, DNAJB1

Column: 41419_2024_6969_MOESM3_ESM.pdf-103-CPE
Genes (86): SOX2, NID1, ACAA2, FNBP1, MBTPS1, WDR59, TTC39A, SLC35F2, ZNF655, TFEB, MALT1, ARSI, GPATCH8, TRIP13, TRAF3, NCSTN, OAS3, PPP1R1B, RAB3D, USP36, CEMIP2, EPB41L5, CMTR2, ITGB6, TMCO4, FAM91A1, OTX1, PLCD3, EPHB6, UBA2, DAPK3, TAF3, MTHFD1, KIF2C, MLXIP, CDK5R1, CMIP, STAT2, GALNT5, RPS6KA4, PHACTR2, CCNF, TTC17, WWTR1, ADGRG1, MVK, PDZD8, B3GNT2, TMEM160, DSE, CCDC50, KIAA1217, AUTS2, OSBPL7, LTBP1, PLA2G2F, ODF2, TNIP2, APOL1, VEZT, RABGGTB, UBC, ASXL1, ZNF579, LEPROT, NF2, FLG, CLSTN1, MTRF1, KIF5B, SAFB2, PKMYT1, EWSR1, PCK2, TPD52L2, HDAC5, ATG4B, IRX3, SLC6A11, NEK2, DNTTIP2, LRCH1, SLC43A2, PI4KA, ZNF598, RNF225

Column: 41419_2024_6969_MOESM3_ESM.pdf-103-RNF138
Genes (86): WDR37, ATG16L1, DONSON, DNAJB11, DCAF5, DBP, NACC1, NPRL3, FAM167A, PHF8, SLC10A3, FBLN2, CKS1B, ACVR2B, ARHGEF19, ORC1, DRG1, PLEKHG5, ZWINT, GABBR1, INIP, ATOSA, UTP18, LLGL2, GGH, ATP8B1, MCM10, VPS39, SGO2, IREB2, MTDH, AMOTL2, B3GNT5, FZD6, ZFP91, BICD2, CCN1, TRIM47, MROH1, KBTBD6, TRIP13, ZCCHC24, GASK1B, FAM53C, LSM11, C1QTNF6, MLEC, ADAM10, ZYX, RHPN2, TYRO3, ITM2A, RUVBL2, SLC35B2, PLOD2, TCP11L1, ACVR1B, NCAPG2, TRIM23, DTL, CCNC, NUMA1, PTGS1, MINDY2, GOLGA8B, ZMAT2, CHAF1A, RANBP1, SLC33A2, CNPPD1, BLMH, BCL9, PSPC1, OSBPL1A, SLC25A13, TBL1XR1, KNSTRN, SECTM1, APOBEC3B, PRPF6, KAT2A, RABIF, XPO1, ALDH3B2, TP53INP2, B4GALT5
